Gene lists read by software from the paper's tables and supplementary files (Rummagene). Names were converted to human gene symbols, whatever the organism studied; row order is not kept.

Genes (8): ACP5 CD14 CD163 CTSK DCST1 MAFB MMP9 NFATC1
Column: biology-12-01297.nxml--Analyzed
Caption: analysis are presented in Figure 3 and Figure 4 as bar histograms, and in **Table 1**  Numerical values and statistical data of the molecular analysis performed by QRT-PCR on different osteoclast and monocyte–macrophage differentiation markers. The table shows the results of QRT-PCR already presented in Figure 3 and Figure 4, reported as values of relative quantity (RQ) and indicated as mean ± S.E.M. Comparisons were performed among treated (Mg, MgCl2; ZA, Zoledronate; ZA + Mg, combined treatment) and untreated (Ctr) osteoclasts derived from U937 cells upon stimulation with PMA and VD3. Statistical analysis was performed with the Anova procedure, reporting the relative results in the last column on the right. These results were considered significant when exhibiting p values ≤ 0.05 and highly significant when exhibiting p values ≤ 0.01NFATC1DCST1ACP5CTSKMMP9MAFBCD14CD163

Paper: PMC10604702
